Paper: PMC4039194
Gene lists read by software from the paper's tables and supplementary files (Rummagene). Names were converted to human gene symbols, whatever the organism studied; row order is not kept.

Column: v1.xml-Table_1-Gene
Genes (7): BMAL1 DBP PER1 CRY1 PER3 PER2 CRY2

Column: v1.xml-Table_2-Gene
Genes (9): SETD7 DNMT3A HDAC1 HDAC3 KDM1A HDAC5 HDAC2 SIRT1 HDAC9

Column: v1.xml-Table_3-Gene
Genes (5): CXCR1 MT-CO2 RIPK2 CCR7 IL6
